Paper: PMC8434599
Source: Rummagene, which extracts columns of genes from supplementary tables. Genes are given as human symbols even where the study used another organism, and not in the table's order.

Column: molecules-26-05174.nxml--Receptor
Caption: 1–7, and one each for CX3C (CX3CR1) and XC (XCR1) chemokines, are characterized [2,3]. **Table 1**  Chemokine receptors and their associated key immunoregulatory functions, diseases, and PET radiotracersCCR1CCR2CCR3CCR4CCR5CCR6CCR7CCR8CCR9CCR10CXCR2CXCR3CXCR4CXCR5CXCR7CX3CR1
Genes (16): ACKR3, CCR1, CCR10, CCR2, CCR3, CCR4, CCR5, CCR6, CCR7, CCR8, CCR9, CX3CR1, CXCR2, CXCR3, CXCR4, CXCR5
